Paper: PMC3102751
Source: Rummagene, which extracts columns of genes from supplementary tables. Genes are given as human symbols even where the study used another organism, and not in the table's order.

Column: pgen.1002078.s014.xlsx-Sheet1-Gene
Caption: (9 probes with strong UW correlation but low UC correlation, 6 of the converse; **Table S2**)  Expression probe re-sequencing.(XLSX)  Click here for additional data file
Genes (18): MYO7A, PPAT, CBS, SAR1A, MTG2, RPS10, TRAF3IP2, LYNX1, GFER, GLYAT, KCTD10, CFLAR, SNX13, INPP5E, ZNF274, BTBD2, ALDOA, SEC14L1

Column: pgen.1002078.s014.xlsx-Sheet2-LYNX1
Caption: (9 probes with strong UW correlation but low UC correlation, 6 of the converse; **Table S2**)  Expression probe re-sequencing.(XLSX)  Click here for additional data file
Genes (17): ATXN3, GFER, PLTP, CBS, CD151, MYO7A, GPX7, RPS10, SELE, BTBD2, LYNX1, INPP5E, SAR1A, ERMAP, IL12RB1, KCTD10, TRAF3IP2

Column: pgen.1002078.s016.xlsx-TableS3_test_txt-eQTL_Gene
Caption: between replicated eQTL SNPs identified here and complex trait associated SNPs (R2>80%; Table 2, **Table S4**)  Extended overlap of GWAS associations and liver eQTLs, including all UC best-associated gene-SNP pairs regardless of BF or replication status.(XLSX)  Click here for additional data file
Genes (84): MYBPH, SHROOM3, MAN2C1, IRF4, KAT8, F7, CFHR4, TDRD9, VKORC1, MCM8, TPCN2, GLO1, APOE, C4BPB, GCDH, CDK2AP1, DDX42, MTCH2, ITLN1, NDUFS3, PRPSAP2, NOD2, SETD6, ACADM, LIPC, LDAH, CFHR2, JMJD1C, FADS1, TMEM50A, SMPD2, CHEK2, GIGYF1, ANGPTL3, TTC39B, UQCC1, BAK1, HLA-DRB5, ZNF668, PROCR, COL4A4, LIPG, ATXN7L2, LOXL1, CTSH, DYRK3, F12, ANAPC13, KRTCAP3, RHPN2, SNX33, CEP63, TRAF1, CSGALNACT2, RIT1, SETD1A, RHCE, EEF1AKMT3, FAM133B, STAT2, CFAP410, SORT1, CYP2C19, MYBPC3, MAP3K3, INTS12, ACVR2B, ANXA9, SPATA31H1, CPN1, C9, SNUPN, ESPL1, SLC22A5, C1QTNF4, FADS3, TSFM, TFR2, HOXB2, CELSR2, CAV2, IL16, CBS, PPM1E
